Source: Rummagene, which extracts columns of genes from supplementary tables. Genes are given as human symbols even where the study used another organism, and not in the table's order.

Genes (5): CELF1 CIZ1 MATR3 PTBP1 SPEN
Column: fcell-11-1296600.nxml--Name
Caption: role of intrinsically disordered prion-like domains (PLDs) in building RNA-protein assemblies at the Xi (**Table 1**)  Repeat E proteins known to form assemblies. Protein disorder predicted by PONDR (Mészáros et al., 2019) and MobDB-lite (Romero et al., 1997). n.p. means disorder for this protein is not predicted. PONDR score is indicative of the degree of disorder among residues or regions in a protein, not in an entire protein. PONDR scores greater than 0.5 suggest disorder. We express PONDR output as overall percent disorder in proteins. MobiDB lite does not give any score but generates overall percent disorderCIZ1SPENPTBP1CELF1MATR3

Paper: PMC10753822
